Paper: PMC12301786
Gene lists read by software from the paper's tables and supplementary files (Rummagene). Names were converted to human gene symbols, whatever the organism studied; row order is not kept.

Column: mmc1.docx-1-Integrin_α7
Genes (6): CD40, CD80, CD83, CD86, MAP2, PIK3R1
